Source: Rummagene, which extracts columns of genes from supplementary tables. Genes are given as human symbols even where the study used another organism, and not in the table's order.

Genes (988): CREB3L1, GLI1, STAT1, CALU, USP8, AGTR1, ETV1, TAF4B, HBG1, PTP4A3, TPMT, PSEN1, GSTM3, CTU1, NKX2-5, IL4R, HMGB1, LAP3, ECE1, PTEN, EIF3C, MAPK8IP1, N4BP1, CSF2, DYNLL1, EZH2, SSTR2, IL1RN, APBB1, C3, AGRP, KDM6B, ANXA11, ADRB1, TNF, IL2, PGR, ARFIP1, NCF1, EGFR, AR, MEN1, CHRM4, CST5, COL1A1, CR2, GGA3, NCOA1, AKT1, TNFSF13B, OPRM1, C5, CPXM1, PTPN1, ADAM10, AXIN1, ELN, NUP107, AGT, PARP1, THOC1, LOXL2, PLAA, TUBA1B, ELP3, TWIST1, HNRNPAB, AXL, CALCRL, MDM4, HOXA7, MSX2, SHC3, HSPA4, CSF3, GTF2I, FTL, HNF4A, GPR3, ROCK1, HSP90AA1, RFX5, RTN1, PTPN11, ALPL, POLR2I, CA2, MCM7, ELK1, ST6GALNAC1, IL17A, CHD5, CNTF, SRSF1, FGF2, SAP30, MEFV, GSTO1, LYZ, MEMO1, F3, TRPC4AP, RAB2A, SHH, GRP, BMX, MCM2, ESR1, BMPR2, IL10, FTH1, NME3, CTNND1, GPER1, ATF3, RELA, PAX8, SCGB1A1, NFE2L2, VKORC1, SAFB2, KCNIP2, CHRM3, TNNT1, CRB2, NR3C1, TBP, PDLIM1, PTGS2, RPL6, CIDEA, JUN, ERBB2, FBXO3, GLIPR2, CD81, HTATIP2, PTGER4, EXOSC10, APC, ACAA2, ABCC8, BCL2, GRK2, FOSB, NEU3, ELK4, PFN1, CDC73, NAB2, FLNA, HIF1A, DNMT1, ACO1, RPS4Y1, PTGES, IL5, KLF17, JMJD1C, KDM4B, MIF, ATP2A2, HRAS, LMNA, MCAM, RPS24, CST3, TYMS, PODXL, YY2, MMP3, ITGA9, MAPK11, HAVCR2, TNFSF11, CD40, MYH9, MAPK1, ATG5, HUWE1, PF4, PBX2, EBI3, UCN2, JAK2, EIF4EBP1, DPH5, MST1R, CANX, CCN1, RBPJ, NRAS, IL17RA, SP3, PPP2R2A, SDC1, UBQLN1, CD9, RB1, CYP2C9, RANBP1, MST1, UCN, ADCY6, NTF3, S1PR2, PICALM, LTF, EEF1A2, CD34, BSG, ITGB1, IL1A, WWC1, ETS2, MS4A1, DIRAS3, ADM, DNAJC13, IL7, SOX11, CUX1, TFAP4, CDK9, E2F3, GPI, SSX2IP, NR0B2, FOXM1, BANF1, MC4R, S100A8, TGFB1, KLK6, GNA12, CSF1, RELB, TNFSF10, ERC1, PCNA, ATF2, F10, TLN2, EMP3, ARF3, RAB7A, SLC39A13, WDTC1, SRSF2, FBXW7, ATXN1, ADGRV1, FANCA, PROC, NCOA6, RAF1, AGPAT2, SEZ6L2, NTF4, CD2, MTUS1, FGF4, RXRB, WWP2, MCM4, CCNA2, BCL3, TOP2A, SLC1A2, ROR1, FADD, VTN, DHCR24, NFKB1, CCR5, STAT3, STIM2, PRKCE, EIF4E, APLN, LASP1, ANXA1, SLC9A6, RTKN, MYOM2, RAC1, REL, DDB2, ATF4, UBA2, ELAVL1, IL13, PADI2, APBA1, HMGB2, APAF1, IPMK, TLR4, MET, PDCD4, CEBPA, LGALS1, TAGLN, SMARCA4, MEF2C, IFITM2, GPX1, PSAP, CCL2, TACR1, CXCL12, RARB, COL5A1, NOTCH3, EDN1, S100P, ADORA2A, XDH, CRP, ANGPT2, ITGA5, EGR4, SOD1, NDUFS1, CHGA, SPP1, HDAC1, P2RX7, IL2RB, MAPK8, NAP1L4, RASSF1, LEP, NGFR, IL31, SENP7, CHRM1, PPARA, HSD11B1, CALR, ECSIT, PLAC8, SPON1, IL17C, INSR, LCP1, PGF, NAPSA, PLAUR, NCOA3, PGK1, CTDSP1, NANOG, HMGN1, ADAM8, NELFE, MAP3K8, ARHGEF17, AZGP1, ARHGDIB, LIF, EGR1, CD69, AFAP1, WDR5, SHC1, KRAS, MMP9, GLI2, EIF2AK3, CA9, DDX17, PDCD1, GSN, THRA, IL3, LIMD2, GFAP, IL27, SPRED2, S100A10, SARNP, ZYX, HLA-E, RAMP3, IL18, PRKCA, F2, MAPK14, ZAP70, CTF1, DDX5, NGF, LRP6, ADRM1, HDAC6, UBAC1, ANXA2, SMARCB1, NLRC5, ANXA5, STAT5A, CNR1, MUC4, BMP7, NPS, TNNI2, KLB, SERPINB6, MAP2K1, PPIC, THBS1, MDM2, H1-1, ABCG2, CD4, PIGR, ITGB3, ITM2B, CDKN1A, AKT3, MYH10, PPP2R5B, FGF1, MAD2L2, NELFA, S1PR3, TAC1, LGALS3, NELFCD, SP1, TRPV4, L1CAM, HMOX1, CD33, LCK, SREBF1, HSPA5, MAPK9, INS, IL36RN, CREM, CFLAR, CD8A, SAFB, BMP2, EDN3, STOML2, GMFG, IL16, CFTR, SMAD3, INHBC, GNA13, LRPAP1, MEF2D, TSPAN8, FOS, LIMA1, MITF, PRDX5, DEF6, LBP, GH1, BCAR1, TFRC, SUB1, AKR7A2, MTHFR, ITGAV, KRT19, TIAM2, HSF4, RFXAP, CD160, LCN2, PTPRG, BIRC3, PSMF1, PML, NBN, NFKBIA, PTPRC, PDGFB, ATF6, SPHK1, ATF1, CD28, EGF, HGS, NCOA2, MAPK10, VHL, CSF1R, NECAB3, TNC, NFATC4, SMAD4, CYBB, PPID, MUC1, RER1, RHO, NR6A1, IRF8, APBA2, IL1R1, FAF1, SLC11A2, ECM1, CEACAM1, ARHGEF5, DUSP1, AKAP13, GAST, MPO, NOTCH1, SLC29A1, PPP1CA, ADAMTS4, HP, MAP3K1, ADAM12, CREBBP, VIP, CHEK1, RANBP9, IFNL3, ADRB3, SERPINA1, ZNF184, SPARC, HM13, SPN, LEPR, ATM, PTPN23, CCR2, A2M, JUNB, MMP8, XBP1, ACTR3, CDK4, TPM3, BRCA1, F2R, OAF, GRN, CPT1B, GRM5, STK11, CREB1, ARHGEF1, PTH, SRC, NME1, HSPG2, ABCB4, SCD, FLT1, IREB2, IDH2, CXCR4, RAP1GAP, PSIP1, TBPL1, CDKN2A, SNAI1, ACAT1, EIF4B, E2F1, PENK, IFT74, CD99, ENTPD7, INHBA, F5, ENG, ANXA4, CACNA1C, BACE2, NUCB2, ADM2, PSEN2, GPR132, ARHGEF11, IL11, PDGFRA, NTRK2, TSPAN3, ROCK2, CUL7, PIAS2, PRKCD, DRD1, ZBTB20, IL22, S100A6, SERPINE2, TMEM52B, EHF, APP, HGF, CD40LG, PDIA3, POLR3G, NTRK1, MSTN, SORL1, GNAS, CEBPE, RND3, HBB, DNM1, MAPK13, IL1B, PTPRR, PLCD1, VIM, SLC12A6, PLA2G6, BRD4, MYBBP1A, ZNF652, PTGS1, METRNL, HSPD1, HNRNPK, RPS6KA2, VAV1, GRB10, PTTG1, EIF2AK2, FLT3, ALOX5, TGFA, ARPC5, CD14, IL2RG, GSK3B, GMNN, IRF3, STAT6, CAT, CCND1, MYC, MKI67, BDNF, ADIPOQ, TGFB1I1, SCUBE3, ACTA2, BTK, TGFB3, MCL1, TNNC2, ZNF148, MSH2, HADHA, CSTB, S100A4, PARK7, GSTP1, OGA, APH1A, PRKCB, PRL, SELE, TPD52, CAV1, KIFAP3, ITPA, NAT8, FGFR4, BRD2, PRKN, CTSC, CDH1, GART, TRIM52, THY1, IFNG, CLDN1, BIRC5, PPP3CA, CRIP1, TIA1, TCL1A, FOXA1, SMARCE1, GSAP, NUAK1, AIMP1, TPI1, KLF2, PHB1, CXCR1, IL4, PRKCI, CCNH, NRG2, CXCL3, BCL2L1, PKM, AP3B1, NCSTN, YAP1, AREG, APOA1, HOXA5, SBDS, GAB2, POMC, WT1, CYBA, FOSL1, NEUROG1, ACVRL1, CD44, RAP1B, RASA1, ALDH2, FOXO3, ERBB4, RICTOR, ARHGDIA, MYCN, KCNIP3, XRCC5, FGF19, IGF1R, PLG, TFF3, AMFR, CSK, PTBP1, SFTPA1, LAPTM4A, TIMP3, LYL1, UBE2V1, TLE1, TUBB, ACP3, MYOG, IL6, CALHM1, NR3C2, ETS1, ITM2C, KLHL21, UGDH, PROK2, KIT, ID1, ID4, NRG1, ERBB3, EDNRA, COMT, SRF, ANKS1A, F7, ITGA4, ESR2, DACH1, GNB3, VDAC1, ARHGEF28, TNFRSF11B, TREM1, PSENEN, ERG, ABCG1, DAB2, TGFB2, SGMS1, MAPK3, SST, ALDOA, SERPINF1, ANPEP, IFI16, FCGR1A, CXCL8, HDAC3, CXCL10, ELK3, SNX27, HLA-A, MAML1, LONP1, PYCARD, FCN1, RET, CD63, ICAM1, SRSF6, MED15, S100A9, GAL, ORC2, REXO2, GGA1, PTAFR, FBXO2, ACTN4, ILF2, NQO1, SPI1, FGFR2, TP53, AVP, PAM, TERF2IP, SUZ12, COL18A1, IL15, AHCY, METAP2, GLIS1, PRKG2, TEC, CD24, AHI1, CHI3L1, IDH1, HIPK2, CCL5, CASP8, AGER, PTK2B, KLK4, PRDM1, SDCBP, XIAP, EIF2S1, PDGFA, FASLG, CCK, BACE1, PSMD4, FAS, PEBP1, MAPK12, NPY, SNRPA, CHRM2, DIAPH1, SELL, SFRP4, ANXA3, GPS1, RTN3, FANCD2, CLDN7, HNF1B, GOLM1, TSN, VCAM1, SUSD5, DEK, CTNNB1, POSTN, CLCA2, SUMO3, CD47, AATF, TNFRSF8, THRB, ABCC1, RPS3, RRM1, CALCA, LMCD1, FGF21, TP63, GPS2, IAPP, PLCG1, RNF20, HADHB, MFN2, CTSE, TUBA1A, VEGFA, SP2, TRAF3IP2, CALCR, PAX5, EFEMP1, DNAJB6, INHA, NCAM1, TUBB3, SCIN, PLA2R1, EPO, ILF3, ONECUT1, PXN, ADAM17, EP300, MYO1C, GGH, OSM, ACADS, IKBKB, PRKAR2B, PAWR, CCR4, ANGPT1, POLR2A, ORM1, KDM2B, KLC1, CBX4, FOXP3, ATP7A, SET, IGF1, ALCAM, FN1, TRH, BTC, ZFP36, TRIM37, TLR2, VASP, PI3, RPS6KA3, P2RY1, CTCF, HFE, HINT1, AGR2, APCS, FBXO25, RTN2, EIF2AK4, GNRH1, SNX17, CALCB, EGFL7, TXN, DVL1, EPHB2, APOE, RTN4, TLN1, POU5F1, RLIM, ABL1, SNRNP70, TK1, CNTNAP1, MSH6, B2M, F8, TNK1, ABCB7, STC1, PRKG1, RDX, TAX1BP3, RARA, S100B, ICA1, SOAT1, BIN1, CAMP, ATP2A1, SPDEF, NEDD9, HOXA9, CARTPT, DAB2IP, KITLG, SOX4, GNAQ, HNRNPU, OAZ1, SERPINC1, NPM1, SF3B3, TERT, KNG1
Column: 13073_2019_657_MOESM2_ESM.xlsx-MCDM_RA_biomarker_presence-Symbol
Caption: the cell type identification in mouse experiments, we used the data from the study GSE10**2**  A spreadsheet file containing all the data cited in the text in several sheets (ordered by appearance). Description: Description of the content in each sheet in the document. (XLSX 6315 kb)

Genes (37): SERPINA1, TGM2, IGFBP7, IL6, ITGA6, COL1A1, FSCN1, TNFSF15, TGFB1, CFTR, SERPINA3, TNFSF10, IL1B, S100A14, SYVN1, COL1A2, SPOCK1, PDGFC, ITGB2, PDGFA, FBLN2, ITGA4, TNFSF8, S100A6, CAPNS1, RNASE1, CCN5, IL32, UBE2E2, CD86, COL3A1, COL5A2, KITLG, VEGFB, GNRH1, TNFSF13B, GNA13
Column: 13073_2019_657_MOESM2_ESM.xlsx-MCDM_CRC_normal-upstream_regulator

Genes (27): TSC1, EDIL3, FAS, ENG, CD86, ITGAL, CD40LG, CSF1, FN1, IFNG, HSP90B1, SHH, VEGFA, VCAN, ICAM1, IL1B, NCR1, FBN1, IL1RN, IL1A, PDGFB, IL21, ITGB2, S100P, UTS2B, COL18A1, EBF1
Column: 13073_2019_657_MOESM2_ESM.xlsx-MCDM_CRC_tumor-upstream_regulator

Genes (406): OR2F2, CTNNA1, OR10H1, VAV3, OR2A5, OR5J2, RGS4, C3AR1, FOXO3, RELA, OAS2, LPAR6, OR4F6, MYD88, CXCR2, CDK2, P2RY10, OR9Q1, VCAM1, ACTA1, IRAK3, HCAR2, OR51D1, IL15, LEP, OR5A2, QRFP, CCR3, HTR1E, PENK, OR2B11, NMUR1, ADCY6, CXCL3, OR52E8, OR10J5, PMCH, CXCL11, HSPH1, MAPK11, CXCR4, DRD2, OR52A1, OR2T27, SF3A3, OR9Q2, PROK1, SST, HSPB1, EDN2, CCL20, OR10H5, CD8A, C5, GRK3, ADCY5, MTOR, DNAJC6, GRM2, RGS18, LPAR2, OR51G1, OR1J1, NMU, NPY, RAP1A, KLF4, MRPL2, H2BC5, GALR2, AP1B1, BUB1, ITK, PAK2, ADCY8, P2RY6, IRF1, GRM8, SKP2, CXCL16, HNRNPL, CSTF2, CDK4, CXCL1, OR51A7, OR5D18, PIK3CG, BRCA1, EGR1, STAT5A, GALR3, FOXO1, OR6C76, PSMD6, GNGT1, RGS14, OR2G3, GNAL, GRM4, S1PR2, RHOF, OR52N4, OR3A3, AP1S1, NPY5R, OXER1, C5AR1, MRPL18, FPR2, CASR, PLAUR, OR10A3, TRIO, OR1D2, CD40LG, RHOA, AGT, PRPF4, DEDD2, NPY2R, GNAI1, OR4D10, TAS2R40, OR10A7, ICAM1, OR6C70, OR4X1, OR7A17, ARHGEF6, SMARCD3, OR2Y1, HNRNPR, OR4P4, CXCL8, OR5AU1, OR4K14, OR2T12, FPR3, OR52K2, ESPL1, FFAR3, ITGAV, MED9, ADCY1, OR5B21, CCL2, CCL19, RGS19, HSPA8, JAK3, OR2AT4, MED26, HSPA6, B9D2, OR7G1, CD40, OR5L2, OR52L1, OR8I2, HDAC3, CDK1, CEBPA, PDS5A, OR56A1, OR5A1, OR4F15, MED18, NTSR1, CXCL12, OR14A16, OR6N1, OR2M7, ANXA1, CDK19, PAFAH1B1, OR4C6, NMS, OR1L6, OR4A47, S1PR1, OR13C3, OR5H6, OR8B3, MCHR2, MED23, CD36, HRH1, OR1S1, OR4M1, IL13, OR52N5, RB1, OR5H1, OR7C2, CSF2RA, IL1B, OR56B1, PSMD7, TAS2R41, CCKBR, TAS2R43, CCR1, OPRL1, PTEN, CDKN1A, RXFP4, PPY, POLR2I, TAS2R16, EIF4EBP1, LPAR3, OR1M1, YBX1, TAS2R60, EZR, POLR3A, OR1L1, SRC, IL11, HNRNPUL1, GPER1, OR6C75, C3, MED8, DRD4, AHCTF1, ADRA2A, HEBP1, CCR8, P2RY13, OR4D9, RGS1, SSTR4, UPF3B, GNA11, SYK, MED13, BLOC1S3, CCL25, SAA1, OR52E2, NMUR2, CLASP2, PNOC, OR52B6, JAK2, CXCL13, GNAQ, OR52B2, HLA-DRB5, GNA15, NCBP1, PIK3R5, OR2A12, TLR9, CCL27, CCR7, CXCL2, GPR17, GAB2, PLAU, OR2A25, CXCL10, OR5M11, POLR3B, OR10K1, LPAR5, OR8U1, NUP133, CSF3R, PMF1-BGLAP, MED16, ATM, OR1F1, OR2G2, IL6, OR10G2, OR10G4, PTGS2, OR2L8, CCR2, LRP1, LPAR1, SNRNP40, TLR4, CENPE, BLOC1S6, OR10H4, PAK4, OSM, SF3B3, OR2D3, PAPOLA, POLR2K, ADCY7, FFAR2, ACKR3, VAV2, FGR, TACR2, CUL1, OR2K2, AVP, OR2B2, OR7G2, ADRA2C, FCGR2A, CXCL6, PTGDR2, OR10W1, OR4D1, HRH4, ITGA5, APP, MRPL4, MED19, RAC2, CCL28, TAS2R5, MTNR1B, IL12A, POLR2L, MED11, OR4C15, NME3, OR4D2, OR6C3, GAL, TAS2R39, TNF, PSMA1, HNRNPF, OR3A2, CCAR1, MAPRE1, HCAR3, PTGFR, CXCL5, SOS1, P2RY14, DNAJB1, OR5M3, ADCY3, S1PR5, AP1S2, OR6K6, NPB, OR4Q3, SERPINH1, OR52I2, CDC42, OR6C74, ITGAM, NGFR, OR4L1, CX3CR1, CENPL, OR51V1, OR10G3, IL10, ARHGEF7, ITGB2, H3-4, NCOR2, IQGAP1, OR2L3, PTGER1, PSMB5, IRF8, OR1C1, HTR1B, OR4F21, NCOA1, RPA2, PSMB1, ADCY9, DRD3, ANAPC10, CXCR1, EPOR, NUP43, CDH1, CXCR3, CCR9, PSMD14, NPW, OR1L3, OR2D2, EDNRA, OR6X1, OR6N2, HLA-DRB1, GNG2, S1PR4, POLR2C, SRSF7, CXCR6, HNRNPA2B1, CHRM4, CXCL9, YES1, ITGAX, OR4B1, RGS10, S1PR3, OR6K2
Column: 13073_2019_657_MOESM2_ESM.xlsx-disease_modules-Atopic_eczema

Genes (735): SF1, DNAJC7, CREBBP, KDM6B, MRPL4, CCR7, NPB, ADRA2C, RPS10, PAK2, RBBP8, RSRC1, DDX21, ING1, CD3E, FBXW5, RPP38, SYDE2, TUBB4B, RXFP4, DYNC2H1, SPCS1, NUP85, ARHGAP25, RPL5, NT5C2, EIF4A2, ALYREF, FANCM, CARM1, ETF1, PCNA, SRSF4, EIF3F, VAV3, MRPS5, ABCE1, MAT2A, RNF168, C3AR1, MRPL13, PFN1, HRH4, RPL17, MRPL3, HELLS, PCNT, PSMD7, EEF2, PRKCD, NCBP2, ABCB1, ABR, SEC61G, NUMB, ASAP1, IGF1R, SMC5, MAGOH, RPS18, NACA2, IRS1, SST, S1PR5, ADRA2A, UTP4, NOL6, RACGAP1, IL3RA, HERC5, SRSF6, USP10, ARF4, LDHA, RPL7A, PPP1CA, SOCS1, HNRNPL, SETD2, TNRC6A, SNRPA, NUP50, NPSR1, RAD23A, TRIM25, ADCY7, IL6R, CDC23, TRIO, NR1I2, SRPRB, CENPE, WWP2, RAB11A, NUP214, C1GALT1C1, EIF3D, MRPL1, STAT2, ILF3, CXCR3, PTPN11, RMI1, CASP7, GBF1, ARHGAP30, EEF1G, UBA52, U2AF1, NME3, KLF5, CSNK1D, PGM2, GRAP2, TUBA1A, SNRPG, GRM2, NDEL1, B3GNT3, PKM, ARHGAP1, HCAR3, GCK, COL4A4, ARID4A, RPS5, MRPL16, MRPS16, NMUR1, ITPA, IMPDH2, HEBP1, MPHOSPH10, CCL20, CLASP1, SEC61B, HSP90AA1, HGS, SSR3, CASC3, BTF3L4, SEC11A, TAF4, AKAP9, HNRNPF, ARAP1, RPSA, PLAU, TOP3B, ARHGAP31, DRD3, OXER1, RPL15, RPS23, UTP20, MRPL20, MRPL12, UBA3, SUZ12, RBBP4, CSF1R, POLR2I, SPCS2, RSF1, DHX9, ILF2, PLCB1, SMG6, CEP76, E2F1, NFKB1, VAV1, DCK, GFM2, PAM16, UTP25, ABI2, TOMM20, NPM1, TSR1, PIKFYVE, MRPS6, BTF3, EIF5B, CXCL12, CCR1, ETS1, RPL35, OXT, GNA12, CCNB2, NEK2, SUGP1, RPL24, VAMP2, NOB1, SBDS, P2RY13, TOMM7, SF3B6, RPL13, RPL18A, DYNC1H1, ARHGEF2, OFD1, XRN1, MRPL24, RPL34, LAMTOR1, POLR2J, AURKB, RABGGTB, SMARCD2, POLR3E, TOMM40, POLR2B, S1PR2, MRPS2, PINK1, SOX9, NMU, HSPA1B, PWP2, CKAP5, MRPL2, HSPA2, HSPB1, PRPF19, GALNT12, PRDM1, COL5A2, RPL10A, MRPL17, SQSTM1, SLC7A5, DCAF13, NFX1, CASP3, FCER1A, DUT, DDX23, PTGDR2, RPL9, PNOC, HNRNPR, AP2A2, HNRNPK, TPT1, VCP, SRSF5, DCTN3, LPAR2, SMG7, PABPC1, SNRNP40, IKZF3, YARS1, MAPRE1, RPN2, FPR3, PLXNA4, SF3B3, IL10RA, CDC42, VCPIP1, CUL3, TIMM9, CXCL3, HSPA1A, SRSF2, PLEC, S1PR4, RPS2, BCAT2, CNOT7, PRKDC, ARF5, UPF3A, CXCR1, RPL29, PRKACA, CCAR1, RPS9, CEP290, TRAP1, SUV39H1, RNF20, TUFM, MRPS14, ARID1A, RCL1, RRAS, UBE2D1, MAP2K4, RPL11, EIF2S1, FIS1, DPYSL2, NME4, UBB, CDH1, SNRNP200, MYO9A, SHC3, HMOX1, GDI2, RPS14, RHOT2, RPS3A, HSP90AB1, RPS11, RRP1B, ELL, CXCL8, CCR2, SPCS3, RPS7, SMG8, PRDX2, RPS16, HRH1, LSM4, SF3B2, POLR2L, SRSF7, EIF4A3, E2F3, UBC, RPL3, PMCH, NOP2, IRS2, BAG3, POLR3B, IFNG, GAR1, YBX1, CXCL10, GPR132, PHF5A, EEF1B2, GLMN, FARS2, PDS5A, GTF2F2, UBA7, ARL2, RPL41, ITK, GATA3, NUP54, RPL22L1, EIF3G, IRF7, RGS14, ARHGEF6, SUPT16H, CSTF3, PTPN1, SMAD7, SEC61A1, C5, MRTO4, KLHL22, ARHGAP11B, SRP9, C5AR1, MRPL22, CPSF7, TBX21, GPR68, EIF2S2, SRPRA, GRK6, NPLOC4, SRRM1, CXCL5, RPS8, EPS15, CEP70, RBMX, SNRPA1, HSF2, AKR1B1, RRM1, GRPEL2, APEX1, CDC25B, RANBP2, BTRC, GRK3, NOP56, MAK16, NOC2L, RPL13A, SMC6, ACKR3, HIPK2, TCEA3, GTF2E1, NOC3L, SRP68, S1PR3, PTEN, MRPL27, NUP62, LPAR5, RPL31, CUEDC2, RHOA, KEAP1, TANK, MRPL32, EIF3K, NMUR2, MTNR1B, POLR1C, UBE4B, ACTR1A, STAT5B, ATXN3, SRP14, DYNLL1, EMC1, GSR, RIPK1, TRAM1, POLR3A, FYN, FAF2, RPS13, OIP5, RPL26, NFATC3, RPL35A, MTA1, FAM13B, DHX38, NIP7, JAK1, RPL12, ITPR2, ERCC3, DNAJA2, EIF3C, TNFRSF1B, NACA, FXR1, JAK2, NIFK, POLR3H, MRPL33, EED, EFTUD2, MEF2A, HIF1A, SMG5, RHOU, TEAD1, SNRPD2, GTF2A1, MAPK9, KISS1R, IL7, TNF, EIF4B, GEMIN5, WRN, POLR1B, TAC3, TRIP12, PLK1, UTRN, RGS19, CCL28, EMC2, MYB, HCAR2, SETD7, SPHK1, KNL1, RPL10, AGO4, EIF4G2, KDM1A, SSR2, FBL, POLR2G, CDC40, FPR2, STAT5A, BMI1, ARRB2, IL4R, SNRPB, SMARCA1, EIF4G1, GTF2F1, PRPF6, P2RY6, PIM1, EIF5A, PAK4, ANXA1, RPS27A, POLR2C, CCP110, EIF3B, MAPRE2, CEP78, UNG, SF3B5, OPRL1, YWHAG, PRDX6, PLEKHG5, TRAF2, EIF3E, MRPL11, XPA, KLHL25, EGR1, KALRN, RAB7A, NGF, STAM, COL1A1, CEBPA, RAB8B, JUN, FOS, MRPL34, NSA2, PRKACB, SF3A2, RGS18, CCL19, PSME1, ATF6, LAT, RB1, ARHGEF11, PTPN2, RPL39L, TDG, NUP133, EIF6, CCR3, PPY, BRMS1L, RSL1D1, ARHGAP22, TAS2R60, BABAM1, PTBP1, P2RY14, MUC4, MRPS9, GZMA, NUP37, RPS17, TP53, RPL26L1, CXCR2, ITGA5, TRAF5, GPX4, RPL39, GPR17, EFL1, DNAJC8, CCNG1, SOCS3, RPN1, NHERF1, TUBGCP6, ADCY9, SMARCB1, POLR2E, APP, SF3A3, HNRNPA2B1, RPL27, EMC8, TNRC6B, GSTP1, CHUK, ERCC6, PAPOLA, PRPF8, TUBA1B, TAF4B, CENPH, RPL27A, RBM5, NUP188, PPP2CB, TAF11, CXCL16, ITGAV, RPL8, RPL22, MRPS15, SMG1, DVL2, BORA, UPF1, NUP88, CENPQ, RPS21, RPL18, GTF3A, SSR1, PPIA, NUP160, POLR2F, CD2BP2, YWHAE, CCNH, MEF2C, PRPF4, CCL25, EGR2, SRP54, NMS, TNFAIP1, EIF5, RPL7L1, EIF4A1, CXCL1, RAB11B, RPL6, CALM2, CXCL13, NELFB, ITGAX, RPL30, SUMO3, GADD45A, RPLP0, ARHGAP45, AURKA, EIF3I, PARK7, RGS10, E2F2, PA2G4, PTK2, HNRNPM, BIRC2, IL4I1, DRD4, SLC3A2, HLA-DRB1, PHC3, EDC4, MIS12, MRPS18A, PAFAH1B1, RPL10L, FGR, NHP2, TAS2R43, GNAI1, MCHR2, CDK6, ITPR1, TRIP10, IL2RG, CDK4, CNTRL, A2M, PSMB10, NONO, SUPT4H1, CFL1, EP300, MRPS10, SRSF9, TXNRD1, EIF3J, CPSF3, LEO1, RANGAP1, NCBP1, S1PR1, CXCL9, PRDX5, RPS24, MAPK14, FUS, CCR8, NDC80, CXCL11, STAT3, NUP43, PLD1, INSIG1, ARHGEF4, NACAD, CXCL2, PCBP1, SMARCD1, HNRNPUL1, CXCR6, POLR2K, RPS27, CDK1, SHC2, PIK3CA, NUDT21, GALR3, TUBA4A, SRC, MAP2K7, MRPS12, MRPS7, FASLG, CEP131, LAMC3, UPF3B, BARD1, RPL19, TAS2R5, FGD1, TUBG1, FKBP1A, PPP2R5D, SIN3A, DCP1B, HSPA9, EIF1AX, CFTR, RAC3, YWHAB
Column: 13073_2019_657_MOESM2_ESM.xlsx-disease_modules-Asthma

Genes (280): OR8B8, PAPOLA, CCL28, RBMX, BCR, HRH4, CCR7, CCL27, XPA, CXCR4, QRFP, APP, LPAR3, OR1S2, OR51V1, CDKN1A, TLR4, CDC40, PLD3, SNRPB, BLM, OR10G9, NMUR1, S1PR3, NCBP1, CPSF7, HIF1A, UBC, NPY2R, CXCR1, CCL25, F2, GNB2, GNAI1, AGT, PTGDR2, PIK3R3, CYSLTR1, PSMD7, RBM5, SPI1, TAS2R5, ATM, FUS, PLB1, CXCR3, ADCY1, LPAR1, OR6Y1, IL11, FFAR3, CXCL3, OR7A17, GRK3, ADCY5, CHRM4, IL23A, SRSF9, IRF4, ARHGAP1, IL12B, NMU, WRN, CDC16, TRIP10, CDKN1B, CXCL12, CDC42, TSC2, CXCL16, ACKR3, OR4D9, OR6C76, DYNC1H1, OXER1, HNRNPM, NPB, PSMC4, HSPB1, CCL20, P2RY6, GAL, S1PR4, ANAPC5, IL12RB2, PMCH, PNOC, GPER1, SNRNP40, ANAPC1, TAS2R43, RHOT2, P2RY14, SYK, RXFP4, ANXA1, CCR1, EP300, DRD3, LPCAT1, TUBA4A, SUGP1, DCTN3, CXCL11, S1PR1, HNRNPUL1, OR10W1, PSMB1, GNG7, LPAR2, ADRA2C, PRKACA, IFNG, DDX23, HTR1E, ERCC4, LCK, F2R, GALR3, CXCR6, GNG13, CXCR2, PCNT, NMUR2, TUBB4B, CXCL9, SOCS3, UTS2R, IL6, NFATC3, MAPK3, GAB2, CCL19, C5AR1, PLA2G4A, CNTF, SAA1, GRM8, SF3A3, HLA-DRB5, IL1B, CXCL2, LPCAT4, CXCL1, IRF9, ZAP70, TAS2R40, HNRNPF, CXCL13, PRPF8, OR4P4, CASP3, TAS2R60, CCR9, DRD4, LPCAT2, ATR, NFATC2, OPRL1, RPA1, ARRB2, SNRNP200, GNG2, YBX1, SF3B3, CCR3, SF3B5, F2RL1, GRM2, PTGS2, NPW, IL13RA1, RASGRF2, RHOB, NMS, CD40, PRKCZ, SRSF6, TAS2R39, NFKB1, DNAJC8, GNA15, OR10A6, GNGT1, ADRA2A, RHOA, HEBP1, PSMB10, NGFR, NOTCH1, PTGER3, SKP2, OR52J3, OR13C3, CXCL6, MSH2, MYD88, GPR132, C3AR1, OR4F6, RGS10, CCR2, TIMP1, EDN1, CPSF3, ADCY7, NFATC1, RGS18, OR4D11, GNAQ, DHX38, PSME1, GNRH1, OR5A1, HCAR3, CXCL10, CCR8, S1PR5, CEP78, VAV2, PPY, CXCL5, STAT5A, GALR2, PRKDC, LPAR5, C3, HNRNPL, OR4C46, GPR17, C5, PTEN, FFAR2, SRC, FPR3, EFTUD2, IL18, TAS2R41, SOCS1, CXCL8, IL10, OR2T1, OR13H1, PSME3, SRSF2, HCAR2, IRAK3, MTNR1B, GPR68, TNF, PSMB4, PRKCE, PARD6A, S1PR2, ITGAX, STAT3, PEMT, CD2BP2, ADCY9, SF3B2, FPR2, OR5A2, OAS1, OR2T34, RGS14, RGS19, NPY, EIF4EBP1, PSMD2, ICAM1, ADCY6, RGS1, GRM4, PRKCQ, ADCY3, P2RY13, ARHGDIA, OR52B2, PSMB7, MAPK9
Column: 13073_2019_657_MOESM2_ESM.xlsx-disease_modules-Atherosclerosis

Genes (696): FOS, ADCY6, UPF1, C5AR1, GPR68, ALYREF, POLR2F, FYN, SNRNP200, MAGOH, COL21A1, CAPN6, RPS21, RPL10L, DNM2, P2RY10, RBBP4, OR52B6, MRPL1, HSP90AA1, POLR2G, OR2K2, CPSF7, TUBB2A, GSTK1, MRPS14, OR10G4, POLR2I, APPL1, FKBP4, OR56B1, NPB, RHOV, RPL41, GTF2E1, OR4F6, EIF3D, NTSR2, GTF2H3, NCBP1, OR1J4, RPL29, OR1C1, SGPP1, LPAR5, TAS2R60, SSTR4, CDC40, MRPS18A, EIF5, PSMB7, RPL10A, GNAI1, RXFP4, MRPS16, SNRPD2, GSTO1, OR2L5, PRMT5, SNRPA, OR5B21, SRPRB, CTNNA1, HIF1A, DHX38, APP, OR10P1, S1PR3, OR2Y1, GCG, RPS18, GFM2, OR4A47, SRSF2, RBPJ, ORC6, SRP9, MRPS6, RPL35A, CXCL5, NDUFB7, BMP4, SMURF1, MRPS10, OR2V2, FOXO3, PSMD7, OR10H5, VPS36, OR1N2, SKP2, MRPL17, OR2AK2, PLEC, OR4M1, COL6A1, OR2G6, OR2A2, EIF3F, PSMA3, SRSF9, NCOR1, RPL7A, MRPL11, OR52E2, OR52N5, OR2A12, SSR1, HNRNPM, OR2C3, RPL26, RPL34, RPN1, PSMB10, OXTR, OR10H1, KLHL21, ETF1, OR10A7, OR2AG2, SEC11A, RNF146, FBXO44, OR6C75, MORF4L1, SAA1, SRSF7, SF3B6, OR6N1, OR10J5, OR52N4, ANAPC7, PSMD5, OR4K15, OR51D1, SMG7, PA2G4, CDKN1A, OR51A7, OR2T2, OR10G8, DRD4, MRPL3, ANXA1, OR7G2, OR2T34, CD40, PCBP1, EIF3K, GNG13, PTPN11, COL1A2, RPS8, RPL24, MTNR1B, SF3B2, MYO5A, OXT, RPL17, OR3A3, PELP1, NOTCH1, RPL27A, OR2F2, OR1S2, SRP54, UPF3A, P2RY6, AKT3, PSME4, OR52D1, OR2M7, GTF2F1, OR4C16, EIF3B, CCR3, MRPL33, FFAR2, TSG101, SMG1, PLA2G10, CCNE2, GRM2, CCL19, RPL7L1, PSMA8, OR5W2, RPSA, GTF2F2, LPAR3, OR51B6, ARHGEF11, PTK2B, MRPS12, PTGFR, RPL13, MRPS7, EFTUD2, POLR2C, PIK3R5, OR5F1, PSMC5, OR52J3, OR4F21, ADCY1, RPL27, POLI, MRTO4, OR2M3, OR10A6, TYK2, P2RY14, NMS, OR1D2, CD2BP2, OR6K6, RB1, MEF2D, MRPL24, SIN3A, MYOD1, RSRC1, OR4P4, AURKB, PLD2, OR6M1, CSTF3, SNRPB, ORC1, OR4C6, RELA, NGEF, CREBBP, TFDP2, PSMB6, TAS2R40, SMAD4, RPL18, S1PR4, OR2L8, NAT10, PSMD10, EIF4G1, ANXA2, IFNGR1, MRPL22, EPHX1, EXOC4, OR1F1, OR2AT4, DHX9, PSMD9, GNA15, GNG10, RPS14, UPF3B, MRPS2, SNRPG, OR51G2, OR4A15, OR5M11, RPL3, TGS1, OR10S1, OR11H6, CXCL2, EPO, OR2AG1, MYH11, OR5AU1, CCND2, GNG2, RBMX, PSMA7, PSMA5, ADRA2C, SF3A3, OR10A4, PARP4, SEC61B, OR2T1, OR6C70, CASC3, OR56A1, GNAQ, MRPL32, SRSF5, ADCY9, CCR2, POLR1B, SRP14, SNRNP40, COPG1, TRH, RHOBTB1, OR6T1, PSMA1, NUDC, CCL25, OR2T6, PSMF1, AVP, OR7G1, MRPS15, OR4D11, UBC, OR52L1, RPL39L, CPSF3, EP300, ARHGEF3, OR8H2, TBL1XR1, OR9Q2, SELENOI, KDR, EIF3G, ACTB, PLCB1, PPP3CA, RPS9, OR5H1, SOCS3, GRB2, CCR1, OR4D2, OR4L1, OR6C65, ARRB2, COL4A2, OR52N2, OR13H1, OR14A16, OR2D3, EEF1G, OR6K2, TRAM1, WNT3, FPR3, CERS2, RPS24, XPO1, OR8I2, MRPS9, NEDD8, NMU, HNRNPUL1, OR1A1, OR9Q1, HDAC3, MCHR2, TGFB1, PAPSS2, BTRC, GRP, HNRNPK, OR10A2, CTNNB1, NMUR1, CDK1, OR4D6, OR4B1, EIF2S2, GNRH1, CDC20, COL4A6, EFL1, SNRPA1, KALRN, PMCH, CXCR2, UBA52, OR5H6, SEC61A1, SSR2, EIF4A3, C5, LPAR6, OR4C3, OR51G1, COL5A3, KLF2, U2AF1, PRPF4, CYSLTR1, FZD4, HCAR3, PHF5A, CDC42, OR5C1, OR10J1, STX4, OR4K17, CXCL8, OR4F15, EIF4B, TUFM, OR6N2, HNRNPA2B1, ARL3, CYP17A1, OR2D2, OR2T12, PROKR2, EIF3I, MC2R, HEBP1, OR8U3, COPB2, MRPL2, AKT1, STAT3, OR1L1, IAPP, OR3A2, OR7D4, RPL30, TGFBR1, TSR1, RALA, PTHLH, OR1S1, SRRM1, RPL11, POLR1C, OR10H2, IFNGR2, RPN2, BIRC2, OR14I1, OR2B11, CHMP2B, OR8U1, OR5M1, OR5J2, NOTCH3, RPL15, PARD6A, DRD3, RPL6, OR10G9, NCBP2, SPCS3, OR51F1, CCNA1, OR2L2, GRK2, SMG6, RPL35, RPL19, RPS13, GNAL, YWHAG, OR5L2, RPL26L1, OR4D10, OR5P3, MRPL13, SMARCD1, RPS16, OR10K1, PSMD6, RRAS, OR52E8, OR56A4, RPS7, PIK3CG, NMUR2, GNA11, TUBG1, RPL31, MRPL4, PLRG1, HAT1, OR52B2, NPSR1, NUP160, MTA2, OR4K14, CXCL16, OR4C15, CDK16, EIF2S1, OR5AP2, OR10G3, OR10W1, PAPSS1, RPS27, OR7C2, CD40LG, OR2A25, GSTM2, LPAR2, PSMD13, ARNT, RPL39, PLPP1, COL9A2, HSPA8, ADRA2A, SRSF6, OR5A2, GTF2B, MCM2, OR4Q3, OR52W1, CCAR1, CALM2, RPS5, OR13C3, HDAC4, OR10G2, OR2B2, RPS23, C3AR1, OR1M1, OR6Y1, ESR1, SHMT1, OR5A1, OR4D1, OR1K1, RPL13A, POLR3B, SRP68, OR8B3, PSMD4, EDN1, FBL, RPL18A, OR2A5, TERT, RGS18, MRPL20, NMB, SIRT1, PSME3, SUGP1, RPL22L1, OR6B3, POLD1, S1PR1, OR6X1, OR1L3, ILK, GPR132, RPS11, PTBP1, ETS1, VPS25, CYP3A5, PPP3CB, AGT, SMG8, ACKR3, PTEN, RPL10, PSMD2, CALCA, RPL9, CXCL12, OR5D16, OR4X1, CLSPN, OR10A3, ADCY7, SHMT2, YBX1, COL4A4, OR6A2, UBB, OR5M3, LPCAT4, SPCS1, OR52R1, POLR2L, LGALS3, RPS17, OR6C76, RAB11A, RPS2, SEC13, OR2T27, E2F4, OR10K2, OR10H4, OR5D18, ORC5, ADCY3, PAPOLA, RPL22, KISS1, CXCL3, CSTF2, CHUK, OR2A7, CCL28, SEC24C, TACR2, SPCS2, GPR17, GRK3, SMN2, CCNB1, PABPC1, OR6C3, OR1J1, EIF4A1, NPFF, ACTL6A, P2RY13, SUFU, HRH1, CABIN1, CXCL1, OR51A4, UTS2R, PTGER1, FUS, OR52A1, EDNRA, RAB10, RPL5, OXER1, JUN, EEF2, RPL8, FPR2, NFKB1, KAT2B, OPRL1, OR2G2, SRC, C3, CASP3, CCND3, CCNC, OR2T4, OR6C74, POLR2B, JAK3, SMG5, OR51I2, MYH10, RRP1B, TPM1, RPL12, APEX1, OR2L3, NSA2, SEC61G, TUBB4A, RPLP0, TP53, GALR2, FBXL3, BIRC5, MRPS5, GBA2, RPS10, OR7A17, TRAP1, PIK3CA, OR1L8, OR2G3, OR5H2, ADRA1A, CCR9, MRPL16, RPS3A, OR52I2, OR4D9, RPS27A, PLCB2, OR2T5, HTT, OR51V1, CYP1A2, OR52K2, ITGB5, RHOA, EIF3E, PSME1, CDKN1B, POLR2K, SUMO3, EIF1AX, OR10A5, HDAC1, CCND1, SRSF4, SSR3, OR51T1, SF3B3, GNGT1, OR1L6
Column: 13073_2019_657_MOESM2_ESM.xlsx-disease_modules-Breast_cancer

Paper: PMC6664760 (part 1 of 3)
